Paper: PMC5509502
Gene lists read by software from the paper's tables and supplementary files (Rummagene). Names were converted to human gene symbols, whatever the organism studied; row order is not kept.

Column: onc201733a.nxml--Cytokine
Caption: namely changes in (1) tumor recurrence; (2) metastasis; or (3) patient mortality, were identified (**Table 1**)  Cytokines used to screen for modifiers of CD24/CD44 populationsAREGBMP10BMP2BMP4BMP5BMP7CLCCNTFCT-1CXCL1CXCL16CXCL6EGFEREGG-CSFGDF2GREM1HGFHRGβ1IGFIL-11IL-24IL-6LIFOSMSCGB1A1SPP1TGF-β
Genes (24): AREG, BMP10, BMP2, BMP4, BMP5, BMP7, CLC, CNTF, CTF1, CXCL1, CXCL16, CXCL6, EGF, EREG, GDF2, GREM1, HGF, IGF1, IL11, IL6, LIF, OSM, SCGB1A1, SPP1
